Source: Rummagene, which extracts columns of genes from supplementary tables. Genes are given as human symbols even where the study used another organism, and not in the table's order.

Genes (8): MAPK10, TOLLIP, AKT3, TAB1, MAPK9, PIK3CB, MAPK3, PIK3R1
Column: fgene-10-00594.nxml--Unnamed_0
Caption: permutation-based p-values, the q-values, and the node/edge centrality in each network, as shown in **Table 1**  Differential node analysis based on the degree centralityMAPK3MAPK10MAPK9TOLLIPTAB1PIK3R1AKT3PIK3CB

Paper: PMC6598498
